Paper: PMC7982532
Gene lists read by software from the paper's tables and supplementary files (Rummagene). Names were converted to human gene symbols, whatever the organism studied; row order is not kept.

Column: fcell-09-652407.nxml--Gene
Caption: the mutations in detail, Which have been identified in POI patients (Figure 1 and **Table 1**)  Variants of meiosis HR genes identified in POI patients–POF12SMC1L2FANCRLIM15XRCC2HOP2GAJFANCD1FANCSSPGF22POF13POF10ODG4POF9HEX1FAAP250FAAP43,PHF9FAA
Genes (22): MSH5 MEIOB NUP107 BRCA2 SPIDR BRCA1 FANCM MCM8 REC8 DMC1 XRCC2 STAG3 HFM1 MCM9 MSH4 FANCA SYCE1 MND1 RAD51 EXO1 PSMC3IP FANCL

Column: fcell-09-652407.nxml--Aliases
Genes (16): RAD51 SMC1B SYCE1 MEIOB MSH5 PSMC3IP FANCM MCM8 MND1 DMC1 BRCA2 MCM9 EXO1 HFM1 BRCA1 XRCC2
